Paper: PMC11754911
Gene lists read by software from the paper's tables and supplementary files (Rummagene). Names were converted to human gene symbols, whatever the organism studied; row order is not kept.

Column: 41467_2025_Article_56210.nxml-Table_1-Abbreviation
Genes (12): ANXA2, CAMP, CAV1, ELANE, FN1, HARS1, HSPA8, HSPD1, MSN, PRDX1, S100A9, THBS1
